Paper: PMC5665042
Gene lists read by software from the paper's tables and supplementary files (Rummagene). Names were converted to human gene symbols, whatever the organism studied; row order is not kept.

Column: jcav08p3261.nxml--Signature_genes
Caption: with subtle mutation difference between prognostic groups were identified with the filtering pipeline (Table **2**)  The list of 43 genes used for PCa prognosis classificationSACSSALL1SCN5ASPOPSRCAPTP53TRPM6USH2AZNF208ZNF91
Genes (11): ATP13A5, APOB, CACNA1A, ADGRB3, CACNA1E, CDH23, EPB41L3, CNTNAP5, ANKRD30A, AHNAK2, ANKRD36C

Column: jcav08p3261.nxml--Unnamed_1
Genes (10): KRTAP4-9, FAT4, ADGRL3, HSPG2, FAM47C, FLG2, FAT2, MUC16, KMT2D, FBN3

Column: jcav08p3261.nxml--Unnamed_2
Genes (11): MUC4, PTPRC, NOD1, MUC2, PTH2, RYR1, PIK3CA, PCDHA12, PTEN, MYT1L, MYH11

Column: jcav08p3261.nxml--Unnamed_3
Genes (10): SCN5A, SALL1, TP53, SPOP, TRPM6, SRCAP, ZNF208, USH2A, SACS, ZNF91
